Paper: PMC9050297
Source: Rummagene, which extracts columns of genes from supplementary tables. Genes are given as human symbols even where the study used another organism, and not in the table's order.

Column: ECAM2022-2425065.nxml--Gene
Caption: pulmonary fibrosis. Logistic regression demonstrated strong correlations with m6A methylation regulators in pulmonary fibrosis (**Table 1**)  Logistic regression analysis value of each m6a methylation regulatorsUpper 95%METTL14METTL3RBM15WTAPYTHDC1YTHDC2YTHDF1YTHDF2ALKBH5FTO
Genes (10): ALKBH5, FTO, METTL14, METTL3, RBM15, WTAP, YTHDC1, YTHDC2, YTHDF1, YTHDF2
